Gene lists read by software from the paper's tables and supplementary files (Rummagene). Names were converted to human gene symbols, whatever the organism studied; row order is not kept.

Genes (9): DHFR, DNMT1, HSPA8, MTR, NDUFB6, SLC19A2, SMO, TP53, WNT4
Column: marinedrugs-18-00392.nxml--Primer_Sequence_5_3
Caption: reference transcriptome, were tested in S. marinoi-fed copepods versus P. minimum-fed copepods through RT-qPCR (**Table 4**)  Genes of interest selected from de novo assembled Calanus helgolandicus transcriptome. Gene name, primer F and R sequences, amplicon size (As) in base pairs (bp) and amplification efficiency (E) are shownTSMSDNMT1THTR1DHFRAURDLLDORSALHSC70HHCISMOWNT4P53

Paper: PMC7460014
